Paper: PMC4028683
Source: Rummagene, which extracts columns of genes from supplementary tables. Genes are given as human symbols even where the study used another organism, and not in the table's order.

Column: v1.xml-TABLE_1-Protein_Symbol
Genes (46): PLOD3 GFM2 ERO1A CAPG BUB3 FKBP8 IDH3B EIF3H TPR HMGB1 GET3 XRCC5 IMMT BCAS2 CORO1A PRDX2 G3BP1 HNRNPC CSTF1 STMN1 PTBP1 RBM17 STRAP CALD1 PDIA6 RBBP7 PURA SRSF6 ACTB RBM4B EIF3G PRPF19 KHSRP NONO UBFD1 GNAQ HSPA8 PCBP2 DLD PRDX4 FDPS RHOT2 PCBP1 TPD52 SF3A3 DDX39B

Column: v1.xml-TABLE_1-Gene_Symbol
Genes (80): DNAJC3 KHSRP ACTR2 G3BP1 RPSA STRAP SRSF6 NDUFAF5 IDH3B PLOD3 DLD ERVFRD-1 PRDX2 TUBB IMMT EIF2S2 PTBP1 EIF5 OCIAD1 CORO1A LAP3 TPR RBM17 HSPD1 ACO2 RPS10 DPYSL2 PURA ALDH9A1 RBBP7 ATAD3A YARS1 PRPF19 CCT3 DLST ACTB AHNAK XRCC5 RUVBL2 PRKAR2A ATP5F1B HNRNPH1 BCAS2 UBFD1 HSPA14 RUVBL1 FDPS OXCT1 PDIA6 TPD52 HMGB1 DBT GFM2 EIF3G GET3 CCT8 HNRNPC SLC25A24 PCBP2 EIF3H FKBP8 CAPG SF3A3 RBM4B CALD1 BUB3 ERO1A PRDX4 PCBP1 RHOT2 HNRNPAB GLS NONO PSMA1 RANBP1 TARDBP STMN1 TBL1XR1 CSTF1 GNAQ
